Paper: PMC8218508
Source: Rummagene, which extracts columns of genes from supplementary tables. Genes are given as human symbols even where the study used another organism, and not in the table's order.

Column: 13287_2021_2416_MOESM1_ESM.docx-0-Gene_symbol
Caption: extracted from the fresh brain tissues and MSCs using the RNAiso Plus reagent (Takara, 9**1**)  Additional file 1: Supplemental Figure 1. (A) Representative fluorescence-activated cell sorting (FACS) plots showing the population of microglia in brain tissue samples of different treatment groups. Dead cells were excluded with a dead cell marker 7-aminoactinomycin D (7-AAD) and debris by size. (B) The bar graphs depicting the percentage of microglia in all cells. Data are shown as mean ± SEM; n=3 for 2D MSCs group, n=2 for Sham, PBS and 3D MSCs group. Supplemental Table S1. Primers for real-time RT-PCR
Genes (5): HGF, IL6, PTPRC, STC1, TNFAIP6
